Gene lists read by software from the paper's tables and supplementary files (Rummagene). Names were converted to human gene symbols, whatever the organism studied; row order is not kept.

Genes (2318): POLRMT, COPG1, HS2ST1, IFNAR1, PRDX4, DPP8, PAK2, AKT1, BSG, DNAJC5, PLXNA3, ULK1, GRK6, MARVELD1, PRKDC, SETD1B, CUX1, NKIRAS2, RCC2, ZACN, LARP1, FZR1, DCTN5, ADD3, PPTC7, UNC45A, PIP4K2B, PKN2, HNRNPDL, MIB1, MYEF2, MAP4K4, RAB18, DCTN1, ATP6V1C1, DDX24, SMG1, MAST2, LPCAT1, ANKH, SEPHS1, ADNP, MAPK6, TYSND1, GLUD1, CDK5RAP2, SPG11, ASH1L, WBP2, GTF3C4, SSR3, PI4KA, TFAM, PNMA1, KAT2A, SAMHD1, ALDH18A1, HNRNPA3, PAK4, RAB31, ACTN4, E2F3, SDAD1, SLF2, SETD7, CRELD2, NRCAM, GNL1, SPTLC2, CUL4B, GGA2, LAMB2, LAS1L, PNPLA2, EFTUD2, TMEM9, UHMK1, UBE2K, UBE2R2, ZNF598, AP2A2, MRGBP, NUDT3, MSL1, NIPBL, VAPA, TRRAP, WDR36, HMGB3, SCARB2, HOXA10, ARLN, MAPK14, GLOD4, ZFYVE9, PTGFRN, PUM2, EML4, ATG13, OXSR1, SLC30A9, SNRNP200, GET3, UBE2O, TNRC6A, NCAPG2, NCR3LG1, DSP, SKIC2, FOXK2, BLTP3A, RNF123, HNRNPA1L3, CTDSP2, NIN, CLIC4, MIA3, NNT, ANKS1A, SPIN1, WASHC2C, MAN2B1, GNB1, PHF10, LRP11, NELL2, LEPR, MTHFD1, ATP6V1B2, CASK, ZBED4, ANKRD28, FBXO45, PIGS, SPAG5, SARAF, BLOC1S6, SRPRA, SPG21, EFNA5, KNL1, EPHB4, SHLD2, PTPN14, RIC8A, EPB41, GPATCH8, DSC3, FOXC1, FNIP2, SLC1A5, SHKBP1, PGAP6, WIZ, HECTD1, NDUFS1, RMI2, PYGB, OCRL, TSC2, RELCH, NR1D2, NRDC, NAA50, RSF1, FSTL1, AGRN, LGALS3BP, MGAT5, QARS1, NUDT21, TXNRD1, ELAVL1, COX15, ARL6IP5, UBQLN2, CEBPZ, USP14, C6orf62, MFN2, CYRIB, SMC6, GOPC, SLC39A9, USO1, DAG1, MESD, LPGAT1, DDX3X, ANO6, HACD2, MAP4, MBNL3, RAB2A, ATP6AP2, MCM3, GLDC, FEM1B, ICE2, GAK, NUP58, KPNA6, XRN2, BDP1, MED28, SLC25A15, ENTREP3, PRRC2A, CUL4A, PYCR2, ADCY1, DESI2, OXCT1, TMTC1, NPEPPS, UBAP2L, MAPK9, NUDT19, RCC1L, IVD, NUDT15, RTL8C, TUT4, APC, COQ7, TLE1, EIF2AK1, TES, DYNC1H1, ARL6IP1, CA2, KIF1C, PCNX3, RFLNB, ASPH, ZMYM2, ATM, CHD7, ZNF512B, ARNT, CD99L2, MYBBP1A, TUBB, PRP4K, UBLCP1, INSR, DCAF1, SPCS3, STEEP1, LAMA1, LTBP1, DDOST, SSBP4, HNRNPU, STAU1, MAP7D1, PBRM1, PJA2, GNA11, TAF9B, DUS1L, RBM15B, VAMP3, MAN1A2, IGF2R, LGMN, DHX38, SLC38A1, RNGTT, TFCP2, GPR107, AKAP1, PDK3, ABL2, RAB7A, TWSG1, STAT5B, SEH1L, PNPT1, NPC1, CARM1, MADD, EIF2AK4, TMEM167A, FAM217B, IQSEC1, PIN4, HERC2, LMTK2, RAB22A, CAD, TAF1, TENM3, NCOR1, IGF2BP1, RBFOX2, PAPOLA, DNAAF5, FAM8A1, KIAA1671, VTI1B, POU2F1, PRKAR2B, SPCS2, OAT, SON, SCAMP4, CLTC, ADD2, SEPTIN9, MTARC1, REEP5, NPTX2, ENTPD6, ASAP1, MICAL3, DICER1, DGCR2, SEC24C, CBX1, PRMT2, E2F4, PPP1R26, RAB3GAP1, MTREX, POLR1A, RRP15, FANCA, COL6A1, MTMR4, ZZZ3, CLASP1, CTNNB1, ELOVL5, SERINC3, IMPDH1, MFHAS1, SIPA1L3, MARCKS, TMEM109, HNRNPA2B1, ATP6V1A, PHB1, PLOD1, COL2A1, CCNE1, SCIN, WASF2, PGD, DPP9, HSPA5, KDSR, CHERP, SHTN1, MOGS, AIMP1, ADCY9, BCL2L13, SEC23IP, G3BP1, DHTKD1, COL4A1, RBPJ, KIF5B, MSN, MORF4L1, ARPC5, VCAN, GEMIN4, NOP9, TMED4, PARP1, DDX54, EIF4G3, DDX52, PARP4, SLIT2, GCLC, NF2, ETF1, MAP3K10, LIG3, PAPSS1, ZNF711, RECQL4, RGPD6, XPR1, MCMBP, UBE2H, CIC, AP1B1, EIF3A, MSH2, BTBD1, CBX5, RNPS1, TUSC2, ECE1, NCAM1, TAP2, PLBD2, FN1, PEF1, COL14A1, MPHOSPH10, SMC2, ARHGAP35, ATP13A2, TCF20, VKORC1L1, NF1, DR1, MAP7D2, NBEAL2, TMEM123, AKT2, CTCF, VCL, ZNF395, FAR1, CCND2, PDIA3, RPTOR, PCM1, KIF11, RAPGEF1, FLYWCH1, AFG3L2, GART, NRARP, AKT3, CHUK, SUMF2, SDF4, LANCL1, TRAK1, PTBP3, SIN3B, TEX261, TRUB1, SPTBN2, RDX, MDN1, TP53BP1, DIS3, SLC25A24, CEP250, EFHD2, TMOD3, E2F7, NACC1, HIPK1, TRIM25, PDZD8, BNIP2, UGGT1, GCC2, CHD3, ACSL4, NTN1, SRP54, OTUD4, BAZ1B, ASPNAT, TSPYL1, NOMO2, FADS2, ARL5A, GCN1, HIF1AN, DLGAP5, PALM2AKAP2, HACL2, SLC9D1, KHSRP, PLEKHM2, EDEM1, UBE3A, CDIPT, RASEF, SENP3, FOXO3, COL18A1, NOMO1, SLC5A6, C1orf198, SLC4A2, TOPBP1, MTPN, RAB11A, UTRN, SUCO, GTF3C1, MDM2, CHD4, TBC1D13, ARHGEF12, RNF216, ANKRD11, HPS4, UNC119B, GIT1, APEH, DYNC2I2, NDUFB6, AGO1, HNRNPK, ZCCHC14, TXNDC12, CDH2, DCAF7, SUMO2, SNX19, RAB5B, HP1BP3, POLDIP3, STRN, SLC38A10, GANAB, RRM1, ARCN1, B4GALT5, SLC39A14, SLC35A4, SHCBP1, MAP2K1, ARID2, LAPTM4A, LGR5, COPB1, PHIP, ATAD2, ADCK2, AMOT, SKIC3, PTGR3, PLS3, VARS1, MT-ND2, TTYH3, CHD8, VPS39, PPIL2, POLA1, CPVL, PCGF5, ATG2B, USP28, DDX21, ABCF2-H2BK1, GPAT4, OPA1, GRK2, CALD1, PDXK, SCAF11, CALCOCO2, NRAS, ECT2, ACTN1, GLB1, USP22, CLASP2, APP, EIF4G1, BMPR2, USP9X, RNH1, ANLN, VOPP1, NID1, TRAP1, YAP1, RBBP8, SACK1D, KDM5A, DEK, PLXNA2, CBX3, CCDC6, DDX42, LSS, KIF1B, FBN2, RBM38, BPTF, ARHGAP19, DBN1, FMC1-LUC7L2, NCAPD3, FASTKD5, LAMP2, PTPRU, NELFB, CAPN7, RNF220, SERINC1, CCNA2, CDC42, SLC71A2, CPE, TM9SF2, PHF3, AP2M1, C5orf15, RPL7L1, NSF, GSE1, PRKAA1, ACAT1, TMEM43, ARAP1, LTBP3, SPTAN1, ASAH1, FBXO21, QSER1, PTGES2, LAMB1, HIPK2, IQGAP1, IDH1, AFDN, AARS1, STK35, WLS, TMEM185B, ZDHHC5, TUG1, PTPA, NUCKS1, ACTR3, KCTD15, RRP1B, P3H4, XPO1, GCLM, PCNT, STEAP3, KIAA1143, TTC28, ABCC4, UBXN7, GFM2, CAVIN1, SV2A, TATDN2, TSNAX, FYN, PHKA2, DLAT, AP2B1, ZC3H7B, DIAPH3, POLR3A, TMED10, RTN3, PINK1, RAB3IP, BPNT2, GOLM2, LUZP1, SIN3A, APAF1, SULF2, AQR, SLC7A1, UBTF, UBE4A, YME1L1, PHKA1, MCM3AP, WDR41, MXD4, MED14, GDE1, SCP2, ARID4B, KDM3B, SF3B2, ADGRL2, SCRIB, ATP11B, ZNF518A, PKP4, NFYA, FMNL2, LRFN1, CD164, TUBGCP6, SNRPD3, XPO4, STK40, RAD21, TLE5, HMGA2, EFCAB14, RBMS1, VPS4B, GK, EIF4G2, GINS4, CABIN1, KDM5C, NFIB, PAICS, NACC2, MIER1, DOCK1, NDFIP1, CYFIP1, FAM107B, FBXL19, ACAA2, MAPK8IP2, CHML, DDI2, SLMAP, TM9SF3, VPS13D, SMIM13, MNX1, STAG2, RPA1, ARHGAP5, MGAT4B, ARF1, BCR, CLPTM1, FBXO11, TYRO3, FEN1, CUL1, ZDHHC16, PARG, SPPL3, PFKP, ICE1, PGAM1, U2AF2, BSDC1, DIPK1B, STRBP, EPN1, ADAR, POLR3H, SSR1, ATXN7L3B, MCM2, WDR3, LLGL1, ARHGAP11A, ZC3H11A, AP3D1, LSM2, PWP2, SLC27A4, HSD17B4, FBXW11, IDS, ADSS2, CDK6, INCENP, MTSS2, ACSL3, PXDN, AK3, GLB1L2, GAS1, UCK2, EXOC2, BAG6, LRRFIP1, NUDT4, GLYR1, TRAF3, UBE3C, MINDY2, SMARCA5, PTPN11, TARBP1, IQGAP2, SMAD3, CALM1, GALNT1, PCSK6, RNF20, LAPTM4B, WDR48, EXOC4, TNKS, KIF3A, RER1, GEMIN5, PDLIM5, TTC3, HIRA, LYRM2, SLC31A1, TUBB4B, AKAP12, ARPIN, TSN, VPS13A, IPO5, FAM120A, ARL2BP, C5orf24, FOXRED2, TCF19, RAI1, VAPB, SPRING1, NAE1, PHGDH, TM7SF3, PTPRS, NR3C1, ESD, SMOC1, DNAJC3, SEPTIN11, MPRIP, MAGT1, FRAT2, MAP4K5, APH1A, CSDE1, CSTB, B4GAT1, RIMS4, GTF2I, ROBO1, PFKM, EID1, COLEC12, ABCA3, NUP133, EFNB2, WDR1, PGM1, TMED7, CDCA7L, KDM2B, PLAGL2, BASP1, RAB8A, SMARCAD1, DGKZ, COQ8A, MTIF2, ILF3, TP53BP2, GUCD1, PCYOX1, BICD2, NCKAP1, CD47, DHX37, WNK1, CDC25B, PPP1R9B, ETNK1, MYO5A, TSPAN3, IREB2, LMNB1, SLFN11, FOCAD, MKNK2, NDC1, PPP3CB, SLBP, RHOBTB3, CCDC47, TMEM164, DDX18, TMX3, TAB2, GPD2, PIEZO1, MGA, ATP11C, CTDSP1, KIF14, NCSTN, CD151, ARFGEF1, PFAS, SYNCRIP, TMEM248, BRCA1, PRPF38A, WRAP73, CNOT11, GALNT2, RALGAPA1, TIAM1, ACADSB, KLHL8, TAOK1, EIF4E, FASN, PHF6, CCP110, LCP1, SMU1, RAB11B, TPM3, MICU1, SKAP2, LARP4, PRKCI, SLC7A5, ARHGEF7, ACVR2B, RALGAPB, VPS36, PTEN, CPSF1, TCEA1, CSNK1A1, BTAF1, UBE2G1, ADCY6, DMXL1, MAP2K4, NUS1, VASH1, BMS1, LAMC1, APMAP, NME1-NME2, ABCF1, TXLNA, ORMDL3, HS6ST2, UNC13B, SEC23B, TAF4, ME2, BRI3BP, HTATSF1, KHNYN, TCOF1, KPNB1, UBQLN1, LSM14B, SYPL1, SLC39A6, ZNF638, SCML2, PRKAA2, GOLGA4, STXBP3, PPP2R5D, TMEM132E, EPHA7, DPY19L1, MICALL1, EXT2, PLA2G12A, DVL1, TRAPPC10, SLC2A4RG, TMED8, DHX29, KRR1, MAT2B, CTDSPL2, FAF2, TELO2, CUL3, TFRC, BMI1, H2AZ2, CPSF2, RABL6, GNA13, TTLL12, OBSL1, PAK1, CDC50A, ARPP19, TBC1D4, SLC12A2, MLEC, SLC23A2, ARID1B, SUCLA2, TARS3, CCDC117, SH3GL1, UBN1, CREB3L2, SRF, PDCD6IP, CYB5B, STAT1, NFATC3, CIT, MBTPS2, TNKS2, CST3, QKI, BLTP2, CTNNA1, ABHD2, DLD, FMR1, CHMP7, MAPK3, NEK4, NONO, STARD7, LPP, RAB35, CAB39, WIPI2, CRK, CAMSAP1, SCYL1, ERGIC2, MOV10, MORC4, RAB11FIP1, MLLT1, TRIM65, HS6ST1, SGCB, LRRC41, BOP1, RABEP1, CHPF2, GTPBP3, KCTD10, TMEM170B, SARM1, TSLIG3A, TMBIM6, SYNE2, DENND4B, GSK3A, VAT1, CCDC85C, HNRNPUL1, DCAF11, SETX, UBR5, GXYLT1, PURB, MECP2, ATP2C1, MDC1, CPOX, SESN3, TBC1D14, ISOC1, CRTAP, SLC7A2, ADCY3, ADIPOR2, AKAP11, LARP4B, GFM1, ANKHD1-EIF4EBP3, PBX1, TRMT1L, SAPCD2, FYTTD1, ADAM9, GPSM1, SMG6, VARS2, PFDN1, EDEM3, RAVER1, CTR9, NUP210, TMEM250, SF3B1, DNAJC6, ADAMTS1, GINS1, LMNB2, SERBP1, GABPA, NDRG3, ZNF609, NCOA6, KPNA1, ADGRA3, UBTD2, CD46, WASHC4, RNMT, TMEM245, PM20D2, BUB1, STAT3, WWC2, AGTPBP1, AMOTL1, DENND11, GIGYF2, IPO4, FGFR1, ZIC2, ZFR, GRN, DNAJB11, TBC1D16, IARS2, GSK3B, MAD2L1, MON1B, PIK3C2A, LONRF2, ZNF326, CPT2, CEBPZOS, CBX2, DOCK4, ASH2L, CIRBP, AP3B1, HSDL2, SURF4, AIDA, SPECC1L, MCM5, KMT2B, CLCN3, MED1, WAPL, PPFIA1, GFPT1, PAIP1, CBFB, SLC35B4, RNF40, NUP160, SATB2, ALG11, HMG20A, SLC6A15, MOB1A, SUMO3, LIMS1, ZSWIM8, CBX6, RANBP2, CD276, STT3B, MBD3, EGLN1, PCDH7, FUBP1, FOXF2, TTF2, CYB5R3, ATG9A, TXNDC5, SNAP29, KLC1, DCP2, FOXP4, GSR, GBA2, RNF187, SKP2, RRBP1, VPS26B, RRM2, ATP9A, MKLN1, TRIP12, CHTF8, SRSF1, CELSR1, BUB1B, CENPE, GAS6, PLXNB2, CHCHD10, MAP1S, FARP2, CAMSAP2, HIF1A, LASP1, NOTCH2, MAN1A1, MCCC2, PDCD4, KANK2, OGA, NAA15, NUP205, TMTC3, IPO7, UBFD1, TMX1, ROCK1, FLOT2, LSM14A, SETD2, ZMPSTE24, UBA6, RFC1, HSPA4, LRP10, AKAP9, PARD3, HSP90B1, RASL10B, RTL8A, RC3H2, PIGM, NUP188, PPP4R3B, MAPKAPK3, YES1, DCAF12, SOX12, ITGAV, PSMD10, CDC42BPB, ITPRID2, AK4, SAMD4B, MED24, LRP8, CDC23, FAABTP, C9orf78, ZKSCAN1, TNRC18, EEF2, ITCH, GRB2, FGFR3, GALNT7, DDB1, MAPKAP1, NAT10, ZNF318, NCS1, ZC3H4, DPYSL3, DDT, ECD, PGK1, NOL6, PKD1, ASF1B, SIPA1L2, XPC, GBF1, LRPPRC, UTP20, PTK2, PHF20, SMC1A, CHSY1, TACC1, CMAS, CAPN15, M6PR, LARS1, SCRN1, RMND5A, PLD3, PITRM1, FAM234A, URB2, CCSAP, HSPA9, CPSF6, NUMA1, WDR45B, PFKL, CREBBP, XPOT, SP3, PRRC2C, PGM2, VPS51, WARS1, TSLIG3B, ERC1, MRPL19, ID2, PPP1R14C, NPTX1, USP13, MIMS2, GOLGA3, RAI14, MTHFD1L, MSI2, TGOLN2, ABCB10, PPP6R2, WRNIP1, UAP1, CD2AP, DDX19A, TSPAN13, IRS4, ELP1, PSAT1, SCARB1, TNIK, ADGRE5, DLG5, PDE4DIP, HAUS6, HSD17B12, YWHAQ, CTTN, BAP1, FKBP1A, HELLS, AHNAK, CADM1, PDS5B, ADNP2, PIK3R2, CENPF, NEURL4, TAX1BP1, NIBAN2, ZC3H13, RCN2, NOLC1, BCOR, EIF4H, PAGR1, SQLE, MED12, PODXL2, SLC46A1, ARFGEF2, VDAC1, NCOR2, MYH10, IWS1, SEPTIN8, EPB41L2, NFIC, BCL2L11, GRB10, KCTD12, SIGMAR1, PRDX6, UACA, PHF14, SPON1, PSAP, SMC3, RO60, RCOR1, SMN2, DHX16, ATPAF1, MTOR, CEP170B, LCOR, EIF3B, MYOM2, NUP98, KCTD20, ZMYM3, OSBPL8, CLIP1, CERS6, MBOAT2, WNT5A, CMPK1, HELZ, UBE2V2, GOLGB1, TOMM20, GALNT11, ARID1A, SMG5, CANT1, CDH4, NCLN, TMEM65, DEPDC1, MYH14, RAB1B, SDCBP, ATAD1, LRRC47, AMMECR1, ATP6V0E2, PDPK1, CKAP4, DERL1, THOP1, SCAMP1, HNRNPA0, NEK7, BBX, FBXO3, PGRMC2, ATP13A3, ZER1, OGFRL1, PPP4R2, SREBF2, UBP1, GARRE1, CSNK1G3, DGCR8, RAD23A, SETD1A, MTMR12, WASF1, RPN2, CORO1C, LIFR, SUPT16H, NAMPT, PI4K2B, SPINT2, IPO13, PLCG1, ODC1, BRMS1L, GNAI1, KIF1A, SNX4, MAP1B, BAZ2A, ABCD3, RTL6, PLXNA1, SGPL1, CORO1B, RB1, PPP2R1B, PEPD, MAP7D3, NR2F2, MYO1C, RAB14, SCD, PCNX1, PEG10, CMTR1, CHD1, SLTM, SLC7A6, TNFRSF10D, ASPM, QSOX1, TCF4, H2AZ1, AGPAT5, PHF2, SUZ12, ATRN, LIMA1, ZDBF2, NR2C2, TASOR2, RPRD1A, PHACTR2, SHISA2, MAGEF1, CAPN2, FAM91A1, CCNY, GID8, TLN1, ATP11A, MTDH, CPD, HOXA13, ERBB2, DDX46, RAB6A, EMC1, KMT2D, CNN3, SLC35E2B, VANGL1, ANP32E, PAFAH1B2, DROSHA, INTS2, CDC42BPA, JAG2, CTNND1, IBTK, TAF15, TRIM28, SUN2, ZHX1, EHMT1, KLHDC10, CASP3, SMARCD1, KIF23, KMT2C, SLC16A1, NOMO3, SMAD5, PDIA6, TRIM44, SLC39A10, STRN4, REPIN1, ERLIN2, PTPN1, SLC71A1, MYO9B, SMCHD1, PPAT, PRKAR2A, CTSB, EEA1, CEP104, ANAPC1, PPP1CC, YTHDC2, HUWE1, DLG3, TSHZ1, KLHL15, DNM1L, FHL1, ITGB1, TAF3, KCTD3, RAB21, PRELID3B, C6orf120, TARDBP, CMBL, MAPRE1, NDST1, MAK16, TMEM33, DHX15, SMARCA2, ZDHHC2, SH3GLB2, SMARCA1, SZRD1, SRXN1, OTULINL, DPYSL5, MYO9A, JAK1, MAP3K7, STK4, ANKRD40, ARHGDIA, CMTM6, HYOU1, DYNC1LI2, TCAF1, XPNPEP1, SGSM2, KLHL9, LTN1, MSH6, GNPTAB, INTS1, BCLAF1, PURA, DSG2, CDK12, PDXDC1, CLINT1, DZIP1, MED13L, NPTN, SMO, KHDRBS1, PPP6R1, NBN, AIF1L, USP1, EIF5B, VEZF1, TIMELESS, RNF145, TEAD1, ABL1, NUCLEOLIN, SUDS3, KIF20A, PEX19, VPS4A, SDC2, ACLY, SLC6A8, GHITM, ZFP91, PRKACA, ASCC3, SFXN1, MAPKAPK2, DLC1, SNX1, KDM4B, EMC10, SIKE1, NSUN2, ANTXR1, MCRS1, PPP1R12A, ATP1A1, GPC4, KIF26A, NSD2, CLPTM1L, RTN4, BMP7, WDR6, CYFIP2, LAMA5, LRRC58, EDC4, CELF2, EI24, INTS3, ANP32A, FAM168A, ACVR1B, ARF3, EXTL3, EXOC5, CAND1, APPL1, NSD3, SAFB, NDFIP2, RPS6KB1, GPM6B, SCAP, CENPB, POMK, PCMTD2, SSX2IP, TM9SF1, COLGALT1, GLO1, FAM168B, DHCR7, MCM8, MAGED1, STIM1, ST13, FLII, IPO9, MMGT1, MYO1D, KLC2, PGRMC1, FREM2, MLXIP, IRAK1, HK2, LGR4, VEZT, AGL, NEO1, SHOC2, ATMIN, PKP2, LRP3, AGPAT3, ZFYVE16, ALCAM, PTK7, RNF11, GTF2H3, ADAM10, ITPK1, YY1, VIRMA, CNOT1, MYO10, GAPVD1, SMC4, NEBL, FNDC3A, RGP1, EFNB1, CAPN1, ZMYND11, AMFR, OGDH, MFN1, EDIL3, BTBD2, SEPTIN2, AAMP, MYO6, MBTPS1, NIPAL3, ESPL1, LRBA, COPS7A, ITPR2, TM2D3, PAWR, KLHL23, DDAH1, KIF3B, ACSS1, POMT1, ATP8B2, POLR2B, UNC5B, DVL3, FZD3, PBK, ZNF37A, KDM5B, POFUT1, ABCA2, GNAS, USP5, CGGBP1, P4HB, LEPROTL1, MINK1, CTSA, WBP11, IPO8, KLHDC3, THAP12, GATAD2A, CUL2, TOP2A, HNRNPUL2, CEP350, ACACA, WASHC2A, MIEF1, PANK3, GNB4, XPO6, ARAF, COPA, NCBP3, CLCN7, ITPR3, PSD3, B3GALT6, UBA1, USP7, EIF4EBP2, PNMA2, BEX4, BRCC3, ARHGEF18, BCAT1, CCDC50, RB1CC1, IGFBP5, ADD1, DHX8, CDC5L, SRCAP, TBL1XR1, SNX12, REV3L, UBA2, MET, DDHD2, CELF1, MED25, MON2, MAPK1, AUTS2, COPG2, SGTA, BRPF3, PPP2R1A, MACF1, ATP5MC1, CIAO1, SEC61A1, IGF1R, IGF2BP2, B4GALNT3, TMEM203, PYGL, RNPEP, PUM1, MYCBP2, ABI2, TMEM129, CCT6A, PRKCA, HINT3, NECTIN2, ESYT2, MXRA7, ABR, FAM53B, ABLIM1, ZDHHC20, TNIP1, INPPL1, TUBGCP3, PNN, ELAC2, LETM1, SAMD1, SYNJ2BP, TAF2, PRKAR1A, PTPRF, LBR, BAZ1A, ESYT1, PPIP5K2, SACS, HYCC1, AP2A1, HNRNPAB, CLSPN, BCL7A, ATP2A2, RIF1, FKBP5, MKI67, KIF4A, SRPK2, TFDP1, JPT2, MPZL1, DENND5A, TRIP13, CSNK1G2, ARMC6, ERO1A, CUL7, OSTM1, HECTD4, SMARCA4, ANXA6, CTSD, SPTBN1, CNOT6, TAB1, GNG12, CKAP5, CAST, PTPN9, PRPS1, RCN1, R3HDM2, CALU, HOOK1, ATP13A1, ALDH1B1, BAHCC1, SDHC, QSOX2, TBC1D9B, UBR7, SUPT6H, KIF21A, ATP6V0A1, TYK2, RAB5C, AASDHPPT, DYRK2, FAM171A1, RAD50, GOLIM4, AGO2, DHX33, SNAP23, VAV2, ABCC1, HLTF, POMGNT1, SMIM30, WDTC1, TMPO, LMBR1, SLC30A5, ANKS6, LONP2, PDHX, RTF1, KTN1, YKT6, ERBIN, COL4A2, MTMR1, WDR5, ARRDC4, YIPF6, SNX14, MAML1, CALM3, LRP6, FOXM1, FAT1, AKAP13, LYRM7, DYNC2H1, URI1, ZC3HAV1, CNP, ALDH5A1, GMFB, C6orf89, NAA35, U2SURP, ADGRL1, PIGW, COCH, FSCN1, MYH9, MCM4, RBBP4, PPP2R5E, RRAGA, FNBP1, PBX2, KLHL12, TIMCC, DST, GOLM1, MBNL1, IL6ST, PRKD3, CIP2A, RAB11FIP3, TBCD, LNPEP, ARHGEF6, SELENOI, YWHAZ, LIN28B, NCBP1, SLC19A1, SBF1, USP48, CCAR2, SLC35F5, RXRA, XPO5, TIPRL, CERK, XPO7, MGAT1, JARID2, RPAP3, DCPH1, CLUH, TMEM184B, USP34, MCC, UBE4B, MEGF8, ARHGAP21, API5, RBM12, MYBL2, MYO1B, PAM, IDE, FAM199X, FLNB, STK26, NBPF1, USP19, PHKB, CALR, B4GALT2, TDG, CCAR1, PDIA4, DPYSL2, WDR82, ZDHHC9, APLP2, SPIRE1, DNAJC10, GLG1, COPB2, SCML1, NLN, TMF1, PFKFB3, CABLES1, NETO2, POLD1, NUCB1, SEC23A, CPNE3, BAHD1, MED4, NEMP1, SLK, OCLN, USP33, PRPF8, ALDH3A2, TBC1D10B, ECPAS, KIF2A, MCFD2, LARS2, PITPNA, KIDINS220, ZBTB33, PKN1, RNF213, SLC39A1, EZR, PLOD2, TRIO, VPS35, DDX23, NRBP1, KAT6A, CLPB, TOP1, MCM6, PRRC2B, ARL5B, KMT2A, RNF26, OSBPL9, SYMPK, ENAH, DAB2IP, GRSF1, BOD1L1, SPEN, ECH1, AGBL5, RFC3, SIRT1, AFF4, EPS15, RECQL, RALGPS2, CAV1, AARS2, HSPD1, PTPRK, RCC1, DIAPH1, PLEKHB2, CDC73, ALKBH5, NUP50, PAQR4, PPP2R5C, KREMEN1, MRE11, LRPAP1, DAPK1, KDM1B, CSTF3, XIAP, KRAS, IGSF3, VMA21, TSR1, FERMT2, GTF3C2, SKI, PRR14L, USP47, PHF8, DPP3, SELENON, DDX6, PTPRG, CMTM4, DNAJC9, UBR3, EPRS1, SPAG9, POGLUT3, DPY19L3, PRMT6, ROCK2, SKA2, POLG, EML1, FGFR2, EN2, TOMM70, DNMT1, PIGK, GNS, CYC1, IARS1, LEMD3, LMAN1, SOAT1, ORAI2, ZNF106, TRAM1, SFT2D2, PPM1F, HBS1L, NSD1, CLSTN1, MCM7, RBM28, TOR1AIP1, TRIM24, ABCE1, EP400, RHPN2, RPS6KA3, FGFRL1, SMARCC1, ELOA, SOCS7, PCDH19, LRP5, HMGCS1, TTL, CAMKK2, CDK2, ITM2B, NT5DC2, C1orf21, RBL2, NCAPD2, PTPN13, ANKRD13B, HOMER1, FOXK1, PREPL, NEFL, HMGB2, FECH, CDS2, MAPRE2, TMEM181, HNRNPLL, PPP6R3, TJP2, UBQLN4, PRRC1, PRPF40A, DIP2B, RPAP1, MLLT6, SLC41A1, UBIAD1, NEK9, INSIG1, LIPA, SLC39A3, PIKFYVE, UHRF1, SEC63, HNRNPH3, BRD3, PUS7L, PODXL, ARL8B, SLC25A23, TARS2, ITM2C, CAP1, NR2F1, CSNK2A1, HIP1R, NFE2L1, GLCE, ATRX, ZZEF1, RPN1, STMN3, PACSIN2, SNX9, UBE2Q1, DCTN4, TUSC3, SLC29A1, RALBP1, FAM3C, CANX, AGAP1, PABIR2, TPR, EAF1, ALG13, MAP3K20, ELK1, PSIP1, MANEAL, CDC14B, ANKRD52, SPTLC1, ATR, TNPO1, EIF1AX, KIF5C, UFL1, EPHX1, LAMA4, MAN2A1, SLC44A1, THRAP3, MYO18A, CTBP1, TBL1X, IPO11, CELSR2, AP1G1, SMARCE1, PLEC, BTBD3, DHFR, PDS5A, SACM1L, SBNO1, PPP5C, TCF3, MT-ND1, FLNA, TUB, EXOC7, LONP1, HDGFL3, SORT1, XRCC5, ZBTB44, RBBP6, MARCHF6, URM1, UBL4A, NADK2, NEDD1, TOP2B, NCDN, DHCR24, ANXA11, ATP2B1, SLC35E1, HNRNPR, HEATR1, GTF2A1, PSMD2, PEX5, ZMYM4, PSME4, AGGF1, SATB1, MTR, WWTR1, GSPT1, SUN1, ADAM15, EPB41L3, VCP, ANOS1, LRIG1, URB1, ANKFY1, SEC16A, ICMT, ZNF770, C2CD5, TYW3, BRD7, ZYG11B, USP24, KIAA0930, KIAA2013, HTT, AHCTF1, RYK, WDR11, ZNF664, MTAP, EIF3CL, HDLBP, FUBP3, SEL1L, RRN3, PAFAH1B1, GNAQ, FAM20B, TJP1, WSB2, BIRC6, DARS2, SFT2D1, GLS, NBR1, KPNA3, ITFG1, HSPA4L, PPP2R5A, RLIM, SRSF8, CLCC1, DUSP3, SLC16A10, GJA1, MARCKSL1, GNA12, DHX40
Column: mmc15.xlsx-Table_S14-DEGs_in_stressed_WT-Unnamed_0
Caption: for each GO term are provided. See also Figure S4 and Tables S12, S13, **S14**  Table S14. Differentially expressed genes (DEGs) upon exposure to oxidative stress (NaAsO2 1hour) in Wild-type cells, related to Figure 5

Genes (1483): BCL10, UBE2K, SLAIN1, GRSF1, BCAT1, WIPF2, ATP2A2, HNRNPUL1, PEX5, PAK2, SLC30A1, RPL18, MRPL42, PSD3, GPALPP1, ADAR, ATP1B1, RASGEF1B, DSCAM, LANCL1, CIP2A, TMCO1, SLC44A1, CHD4, STAG2, IMPA1, FAM234B, PPP1R9A, DUT, FITM2, RPL9, E2F3, MAL2, ZNF711, MCM7, RPL22, LNPEP, CHAF1B, PPP2CA, CCT8, IGF2BP1, KIF11, FBXL3, ZRANB2, AGTPBP1, TYMS, HSP90AB1, LUC7L2, THAP5, HSF2, DCUN1D5, MTSS2, CCSAP, TRAF3, SLC25A32, HDHD2, TRIB2, RPL5, UBA52, DAG1, PRELID2, XRN2, NICN1, LMNB2, LTBP4, CNIH1, RPS24, CSMD1, SNX3, AHCY, QPCTL, RPL7L1, SLC35E1, METTL2A, MAN2A1, NFIC, PPP5C, SMARCA5, ZNF714, SENP6, CAMKK2, MAN1A2, VEGFA, LIMD1, NUDT3, RCOR1, G3BP1, CBX3, ABHD18, ZBED3, RRM2B, LRPPRC, AGAP1, PPP3R1, ABL1, LINGO1, KIF2A, SLK, PRRC2B, DDB1, AMD1, TGIF2, YIPF6, SLF2, TPM3, QKI, FDX1, ELF2, HOXB9, ATP2B1, IRS4, RPS21, DENND4C, UBQLN1, ICMT, KHSRP, SATB1, SERBP1, ZNF584, KLF3, JUN, TADA2A, DR1, SYAP1, ZNF146, NACA, TXLNA, TASOR2, WDR33, HINT1, MT-ND6, RTN4, SAT1, RPL39, BRD1, SHLD2, LSM14A, IRAK1BP1, KIF1B, ZFX, MICALL1, RAB11FIP2, PIK3R1, PTBP1, TFDP2, H3-3B, ZSWIM1, OGT, FBXO11, AEBP2, EEF1A1, RPL11, TSPAN3, ZMYM1, H3C2, NDUFB5, DHX36, DPY19L1, USP14, RDX, MAPRE1, RPS10, CCDC117, SRP9, CALU, EIF2AK2, CMTM4, WDR45B, RAP1B, YTHDC2, KIAA1143, NAP1L1, ZNF326, STK26, URB2, IMPDH2, BMAL2, RPS11, UBXN7, CRNKL1, NUP43, NUP58, NUP155, KPNB1, FANCI, ARL6IP6, POLR2K, ZNF793, TPT1, KRT10, CD2AP, SCAF11, SLC12A8, MTHFD2, ACACB, RAD54L2, SLC26A3, TMED2, ZNF516, PCDH7, CDK12, FAM76B, IL6ST, ZNF148, CCAR1, HK1, GAN, HNRNPA1, DENR, SRRM2, LRRC47, NAP1L4, RPL13, BAZ2A, SELENOK, WASL, CDV3, PCCA, GRB2, IGF2R, PPP4R3A, ETV3, TBC1D5, ZMYM2, CPNE1, C16orf95, LSM4, CDKN2A, TSC22D3, RAD21, USP9X, MPI, TSNAX, ACBD7, GMPS, SYPL1, DDX52, ARF1, THRAP3, HNRNPH1, SUB1, NF2, NDFIP2, NXN, NID1, PPIE, GPD2, C1orf21, SYDE2, ADGRL1, H2AZ2, ASB7, GRWD1, ETF1, MKI67, RPLP1, IER2, TMED10, EIF5A, UNC119B, ZNF217, C1orf52, ZFP30, KIF15, SUMF2, PEBP1, IPO5, METTL2B, CENPF, MIGA1, KLHL15, COX15, RPS6KA5, STMN1, RB1, P4HB, EP300, LIMS1, HDLBP, CCND2, POLR2D, KCTD12, MAP3K15, VIM, HNRNPM, CALD1, KAT6A, TBL1XR1, TIMM50, CALR, TRPM7, EIF3D, MON1B, PSME3, ITCH, PDP2, DCUN1D1, RAB21, RPS2, LAMP2, EZH2, ABI2, GFPT1, SNX19, BLM, RALGAPA2, HSP90AA1, JPH1, TMEM230, ARHGEF7, RBBP4, LSM11, TMEM135, RASSF3, RCOR3, HNRNPAB, GSR, PCNX1, DDIT4, GLUL, WDR82, UBE2D2, TENT2, PAICS, MSI2, TNNI3K, HSP90B1, SIN3B, WNT5B, GMDS, NRP1, ADNP, PARP8, TEX264, NUFIP2, CNTN5, INVS, SLC35F1, TASOR, CDH4, BLTP2, BTF3, EIF4B, CCDC180, TUBB4B, TM9SF3, PTGES3, CENPE, MAP3K21, LMTK1, GJC1, MSL1, IARS2, NFYC, MCUR1, SMC3, STX16, PRPF8, UQCRFS1, NUCLEOLIN, RRM1, ODC1, TNFRSF10B, ACADM, ATP5F1A, EIF3L, RPS6KB1, CFL2, RNFT2, ARPIN-AP3S2, SMG7, RSRC1, CLIC4, AOPEP, MAP2K1, TNPO1, SMCHD1, FOXP2, TIAM2, DDX3X, COX5A, TAOK1, YY1, ZBTB8A, EP400, ZNF264, EIF4G3, H2AZ1, PRKD1, CRKL, RPL13A, HMGN2, SLIT2, RIC8B, SF1, RBBP7, H4C8, SEL1L, MPRIP, ZNF608, STX12, SRPRB, FEM1B, SFT2D2, EIF2S3, PRKAA2, TOP3A, IARS1, DIAPH1, SF3B3, SNRNP200, ELMOD2, PCDH9, TMEM263, CLTC, CSDE1, LMNB1, PSAT1, SLC7A2, ETFA, LARP1, EIF4EBP2, MTPN, CCNT1, SC5D, BTG1, MCM4, HOXB4, PABPC1, DHCR24, CRTAP, CTDSPL2, MSRB3, CCNG1, PRKCA, CDKN1A, EIF4G2, TMEM87A, CANX, SLC33A1, PPP1CB, KIF5C, BIRC5, LRP11, TCEA1, GTF2H3, GGT1, PM20D2, VPS26A, CREBZF, AIM2, TMT1A, TLE3, CORO1C, ARID4B, RPS5, SETD7, SNRPD1, MIB1, RPSA, NADK2, GPI, NRIP1, DCP2, EMC1, RNPS1, UHRF2, ACTN4, BRI3BP, SYMPK, ABCG1, THOC5, RPL30, CD164, FBXL14, ARL6IP1, PKIB, GAK, SOD2, IL40, RPL41, C1QBP, CREM, KCNJ14, RPS29, CHD1, ACTG1, SMAD2, AKT3, ZFP82, SMIM13, PSAP, ZNF302, LPAR3, CDK6, BPNT2, EIF3J, RPL37A, UGGT1, RNF187, RAB23, DNAJB1, CHMP3, SUN1, AIF1L, PITPNA, PANK3, PTGFRN, DSC3, SCML2, SIX4, WAC, UNC5B, RSBN1L, SLC38A1, TMTC1, METTL16, ZBTB25, POMK, PGAM5, HECA, ERO1A, BAG5, CATSPERB, RBM12, OTULINL, ERBIN, PDIA3, UBTF, SKP1, ZNF850, NLGN1, PHACTR4, PRRC2C, SNRPD3, RPL37, FSTL1, DPY19L4, XPO1, HACL1, TRIM65, CKB, NHSL1, MALRD1, GNB4, RHOB, ZXDC, CDYL, AFF4, BMI1, PHACTR2, SRSF3, TRA2B, VCAN, SFPQ, ATRN, CPOX, SCD5, UBE2D3, MTF2, DOCK3, HP1BP3, TRIM13, PSMD13, AMOTL1, SYCP2L, MAVS, DEPDC1B, MLLT6, WSB1, MRFAP1, LATS1, TXNDC16, PSMB2, GDAP2, MMACHC, MRPS16, H1-2, SRSF5, TNFRSF10D, SFXN1, HNRNPDL, ZNF529, FBXL4, SNRPB, DCK, SLC38A2, ZKSCAN1, SOX4, U2SURP, TSLIG2, VAPB, TMPO, PROSER3, ASAH1, ATXN3, SLC30A10, RETREG3, ZNF649, ZNF587, DYNLL2, ITGA3, RPS19, XBP1, SEC24A, WARS1, ZBTB34, IPO8, DEK, EEF2, HNRNPA2B1, ATPSCKMT, NOTCH2, GNB1, TNRC6B, HELLS, NUDT12, AP1S2, SIKE1, EPB41L2, PGPEP1, CADM1, TGIF2-RAB5IF, SELENOS, TOR1AIP1, FHL1, NAPG, PPA1, GCN1, ANO6, MEF2A, CCDC71L, IL17RD, PPP6C, CA5B, TMEM120B, TMEM59, MDM4, LARS1, FKBP4, TCOF1, DMAC2L, SIK3, SET, RPLP2, SLC25A3, RAB9A, RAP1A, UQCR11, ATP1A1, DCAF16, ARL8B, LRP6, SNX22, AS3MT, CNOT1, KIF3A, WDR91, RASAL2, TACC3, HMGA1, MICU3, PIKFYVE, TXLNG, PHLDA1, MBNL2, NIBAN1, HAUS2, SYCE1L, CDC23, SCAMP1, PPP1R12A, ELP2, PIP4K2A, RCC1, SEC23B, TTC5, KPNA4, OXR1, WDR35, AMFR, CYCS, AADAT, CSNK1A1, KIF1A, GAPDH, RBBP9, RAD51C, CCT5, ZYG11B, TCP11L1, BTRC, NUCKS1, PTPN9, KCMF1, CDC73, APLP2, STT3A, CASP2, HNRNPA0, PFKFB3, USP13, FCF1, DDI2, TUBA1B, CHD6, XRN1, HNRNPH3, ZNF536, ANKHD1, RAPGEF4, MCM3, RPS27, ANK3, APP, EXTL3, ACVR2B, CCAR2, CPD, COX7A2L, STARD7, GPN2, DDHD2, H1-0, RPL23A, PURB, INO80D, PCCB, PRR11, SRSF2, RPL35A, OGA, ITM2B, SLC26A2, RPL17-C18orf32, MTMR12, CC2D1A, SUMF1, ZNF177, ZFR, DDX21, SDE2, ZNF577, ZC3H8, SCYL2, FHIP2A, YWHAZ, AEN, CEACAM19, BACH1, SRSF6, SLC6A15, KDM3B, HAPSTR1, PDCD6IP, DCAF6, RAB11FIP3, RPLP0, NUP205, DCTN2, FBXL20, FAF2, CBX5, KIF1C, KDM6A, GXYLT2, KLHL23, PWWP2A, PHLPP1, JUND, CAMSAP1, PPP2R5E, NDUFC2-KCTD14, RPS8, TARDBP, USP33, ITPRID2, NIN, ANKHD1-EIF4EBP3, CBLL1, STYX, CCNB1, SRSF1, RPS14, EIF5, PPP2R2A, ZYG11A, OGFRL1, COL25A1, ZNF383, HAUS1, TMED5, RBFOX1, ZNF548, RIN3, SDK1, BUB3, MBNL1, SMAD5, SLC25A24, WDR17, SAMD4B, RFX3, PLCB4, TBC1D24, KDSR, YES1, PNN, LDHB, KLF6, GNL2, BCOR, RSL24D1, LPGAT1, ERCC1, CHKA, SINHCAF, ATP13A3, FAM111B, AK3, SP1, GRPEL2, AZIN1, UNK, ATF4, RAB3GAP1, SLC23A2, EXOC4, AKAP11, COPB1, FBL, HIPK2, MCAM, PPIL2, PI4KA, STPG2, IPO7, ZNF562, MED13, ASPNAT, KATNIP, GXYLT1, SENP1, PTPN11, ZNF618, RPS27A, KIAA1958, RBM3, LARP1B, TMEM64, YWHAE, HOOK3, GABRR2, RACK1, HEATR1, NPTX1, WDR31, RAB10, RANBP17, MKNK2, KCNMA1, NME6, API5, RMND5A, AGO2, LEMD3, MFSD11, SPDYA, BRWD1, ABHD2, H2AC6, STRN3, NRXN1, HOMER2, ZZZ3, RPL27, CCNI, PEDS1, ARGLU1, PRR14L, SLC60A2, RPS23, TMEM33, MORF4L2, SLFN11, USP22, NR1D2, NOL9, ARRB2, SCD, CREB3L2, RRP1B, STRAP, TRIM59, AHR, EIF5AL1, SON, UBE2N, ATP5F1B, PELI2, SMIM7, RPL15, AVL9, SDC2, PMM2, MIER1, NEFL, RNF169, C6orf62, ENSA, CEPT1, ADIPOR2, SPIRE1, PBX3, RBMX, PDE10A, MCPH1, SECISBP2L, UBA2, NUDT19, PRKAR2A, SAMD8, AGPAT5, TBC1D4, ST7, BMP7, SPTBN1, TCFL5, C17orf67, CCND1, TIAM1, CPSF6, MSH2, LRP1B, RFC4, POFUT4, CDS2, NUP188, PPM1K, NDFIP1, C5orf24, XPOT, TMEM170B, MLEC, SLC4A2, MIER3, TES, RPS3, PCBP2, INTS13, GNG12, PSMD12, CAPZA1, GDPD1, HOXB7, FBN2, UBXN2A, PDCD4, NFAT5, PUM3, AKT2, ASH1L, TXNDC5, LCOR, GLOD4, CAND1, NGRN, NOPCHAP1, YTHDF3, RBFOX2, ZMAT3, ETNK1, FAM107B, HDGF, GNL3, EEF1E1, EXOSC2, LSAMP, CREBRF, TTL, CD47, CASK, DYNC1H1, RPS4X, ZNF566, SRP68, PTMS, SUGT1, RGMB, SMARCC1, KNL1, KIF5B, STT3B, MDM2, WDR43, RIOK2, SRPK1, IGF2BP2, AKIRIN1, PTMA, KIF20B, FAM168B, SKI, CCDC25, CBX6, MAN1A1, SGPP1, PPM1L, GLO1, PUM2, GTPBP2, GNL3L, SLC9A8, SELENOI, SESN3, ABCA5, DHX40, VPS53, PRKD3, TM9SF2, RPS12, CENPN, FPGT-TNNI3K, SOAT1, RFWD3, RHOA, HNRNPU, DERL1, SLC35E3, PHAX, NDUFS1, CERCAM, DLC1, FAM169A, PPIL4, KCTD15, BRD4, DFFA, ZIC5, USP6NL, CYFIP1, NCKAP1, PPIF, NSD1, WASF2, NUP98, RAPGEF6, LPP, DMXL2, FOXRED2, RUSC2, ZNF207, CDK2AP1, MEIS2, SLC7A11, OTULIN, KCTD20, EYS, RAB11FIP1, BICD2, ZNF175, ZFP64, MTCH1, SUSD5, PTPRJ, NPEPPS, LYRM7, PARD6B, HSPA8, TRIM25, CDC27, CDC42BPA, EGR1, ZNF770, ANAPC16, RPL17, KPNA6, RAD23B, SKA2, FOXO3, HIPK1, ZNF121, ZHX1, MAPK14, CASZ1, DIP2C, NUP133, PRKDC, RGP1, MATR3, ZNF431, NRCAM, PRRC2A, NFE2L1, LZIC, ADARB2, DLG3, PACSIN2, SLC36A1, TPX2, RABGAP1L, LIN28B, MTHFSD, RO60, DHX9, TTC39B, PDXP, PARP1, DGKH, SERINC3, ARK2N, KMT2D, TENT5A, TBC1D22A, ATP11B, ARHGAP21, PARD6G, HS2ST1, COP1, STEAP1B, CSNK2A2, EFNB2, FRMPD4, ARIH1, MLF2, AAGAB, NTM, CEP104, SSR1, FBXO9, ELOVL6, GRHL1, XIAP, RIPK4, CELF1, ENAH, RPS6, CDC50A, ARID4A, ACOX1, PRKAR1A, FKBP14, KLC1, NARS1, SUMO1, RAD1, TMBIM6, HNRNPK, MMP26, NOM1, ARSG, RPS16, RPN1, DENND6A, TRIM4, ZC3H11A, TMEM181, RC3H1, NARS2, POLH, DSG2, IGF1R, ARID5B, GABPB2, DNM1L, SRP72, SLC12A2, RFC3, PDE4D, BTAF1, TXNRD1, RAB2A, SLC39A6, NHSL3, ARPP19, FAM20B, PPP4R2, SGPL1, GPR157, TMX1, POLR1D, TNKS, MACROD2, SMNDC1, SMC4, CCT4, HNRNPA3, ZIC2, RAB3IP, SENP3, NDUFV3, RPL23, TUBB2B, PCNP, YTHDF1, SNX9, RAI1, XRCC2, CDK1, GSE1, PGGT1B, RANBP1, ITGB1, HOXB3, STRN, SSR3, RPL14, FBXO17, ZNF875, SELENOT, GOLGA4, ST3GAL3, GNG11, SUZ12, SLC35F5, SLC7A1, STAT6, PTPN14, ATF7IP, TUBA1C, FMC1-LUC7L2, GATD1, TMX3, DACH1, BRD3, AGPS, SGO1, RPL10A, FUBP3, GINS1, WDHD1, UBE2V2, PEDS1-UBE2V1, MBTD1, HELB, PERP, H4C2, SMU1, HOXA13, PAFAH1B1, SMAD4, CASP8, CFAP97, PMAIP1, DSTYK, RPL36, CTSB, RPL38, WDR5, PTGR3, KLF12, RPRD1A, CDHR3, SPC24, ATP2B4, ELOVL5, LTAP1, SBNO1, CDKN1B, FOXK1, CAMK1D, FAR1, ALYREF, ANKRD54, ZBTB44, HTR2C, MAZ, RNF138, ZC3HAV1, EIF3A, WDR36, EIF1AX, NDE1, RPP14, PTP4A2, DDOST, KDELR1, MZT1, TP53INP1, ZNF587B, IFT81, NUDT21, PKM, TOP1, COPS2, ZDHHC18, AGO3, B2M, UCK2, IFT22, NONO, AK5, TIAL1, SRSF11, GPC4, PTP4A1, GSPT1, SSX2IP, UBE2E1, UHMK1, XPO7, PPP6R3, XPNPEP3, ZSWIM6, LMAN1, RAB6A, PUM1, MTR, SPCS3, DYM, ZC3H7B, ARPC5, RCC2, C17orf75, RRM2, SAR1A, ENOX1, STK4, TFAM, CNOT6, SKP2, EDEM1, MRPS35, NHLRC2, TRIO, RHEB, BTBD1, MYO6, PRPF19, GNAL, TRUB1, FAM184A, PTPRK, SENP5, HMGB2, CECR2, NPLOC4, RNF44, TAF8, TTC28, ZBTB7A, SSBP3, POU2F1, MAP1B, LRRC58, IFNAR1, CCT7, RPL4, PNPLA8, RIF1, TOMM20, STAU1, NF1, RPL8, EDIL3, MTURN, GTF3C4, HOXD10, NSD3, APOOL, CDC16, IBA57, ALG10, RPL10, ABCB10, ZNF559, RRP36, ASXL1, XRCC5, RPS15A, PAWR, ZNF664, EAF1, CDH2, CLASP2, TMEM106C, MRPS30, USP24, MBNL3, HHIP, KLHL27, RCN2, NMT1, AUTS2, ABCD3, EPS15, EIF4A2, PRKCSH, ZRANB3, TAF13, USP1, TOP2A, PALLD, KDM5B, MACROH2A2, EIF1, NEMP1, UGCG, ST13, TFRC, ERC1, SUCO, OTUD7A, AOC2, DENND2C, MXD1, NLE1, KIAA0232, ZNF697, ZMYND11, SH3BP1, RPL3, COG8, SHPRH, TMEM245, NDUFC2, ESRRG, HPRT1, GANAB, SLMAP, CBFB, CELA2A, TSR1, HMGXB3, HELZ, PHIP, TMBIM1, HOXC4, YME1L1, DNAJB12, CEBPG, SMAD3, HOOK1, RNF114, PATJ, SNIP1, LIN7C, LSM12, SSRP1, NDST1, TMTC3, VHL, MOB1A, HSPA4, PDS5A, SHOC2, DNAJC6, FBXL5, DNAJC24, FNDC3A, RABGGTB, SLC25A12, ZNF557, GRAMD4, UBR4, HEATR3, RAB3D, PTPRA, MRPL19, SYNCRIP, MSI1, HOXA10, GOLGA3, IRF2BP2, MIPOL1, ZNF281, FIP1L1, RBMS1, MAD2L1, TUBA1A, RFLNA, JMY, MBD3, SND1, HACD3, CTPS1, RPS18, MAPK1, MAPK1IP1L, SGTB, YIPF4, SLC35E2B, LBR
Column: mmc8.xlsx-Table_S7-N_iCLIP_NaAsO2_cells-Unnamed_7
Caption: thickness represents the overlap of genes. See also Figure S3 and Tables S6 and **S7**  Table S7. iCLIP peaks of N in HEK293 cells treated with sodium arsenite for one hour, related to Figure 3

Paper: PMC8642831 (part 8 of 8)
